Paper: PMC7176742
Source: Rummagene, which extracts columns of genes from supplementary tables. Genes are given as human symbols even where the study used another organism, and not in the table's order.

Column: v1.xml-Table_2-DUB
Genes (12): USP12, USP13, USP15, USP7, USP36, UCHL1, USP10, TNFAIP3, USP9X, USP20, CYLD, USP28

Column: v1.xml-Table_2-E3
Genes (10): TRAF6, RCHY1, WWP1, RNF168, TRIM27, MDM2, TNFAIP3, AMFR, ITCH, FBXW7

Column: v1.xml-Table_3-DUB
Genes (18): STAMBP, USP26, USP11, USP5, USP19, COPS5, USP20, USP2, USP9X, USP37, USP10, USP12, USP4, UCHL1, USP15, USP7, OTUB1, USP33

Column: v1.xml-Table_3-E3
Genes (16): XIAP, SMURF1, HUWE1, VHL, TRIM27, UHRF1, MARCHF7, TRAF6, RAD18, TRAF2, ITCH, MDM2, RNF168, RNF169, PRKN, SMURF2
